Paper: PMC8755833 (part 1 of 2)
Gene lists read by software from the paper's tables and supplementary files (Rummagene). Names were converted to human gene symbols, whatever the organism studied; row order is not kept.

Column: 41467_2021_27704_MOESM4_ESM.xlsx-Cancer_Gene_Census-VENN_diagramm_-_Figure_1c_upper_panel
Caption: genes listed in the Cancer Gene Census19 (Fig. 1c, upper panel and Supplementary Data **2**)  Supplementary Data 2
Genes (664): AANAT ABCB1 ACACB ACAP2 ACVRL1 ADD3 ADGRE5 ADRB2 AGO2 AGPAT3 AHNAK AICDA AJUBA AKAP12 AKAP13 AKNA AKR1A1 ALG14 ANKRD11 ANKRD17 ANKRD28 ANKRD44 ANKS1A ANP32B ANTXR1 API5 ARHGAP11A ARHGAP17 ARHGDIB ARHGEF3 ARID3A ARID3B ARID5B ARIH1 ARMC9 ASAP1 ATF7 ATF7IP ATP10D ATP11B ATP13A3 ATP1B3 ATRNL1 ATXN7L1 B3GNT2 B4GALT5 BACH2 BAIAP2 BAZ2B BCL2L1 BCL2L11 BFSP2 BHLHE41 BICRA BLNK BMAL1 BMI1 BOD1L1 BRWD3 BTD C8orf44-SGK3 C9orf85 CABCOCO1 CACNA1E CACNB1 CAMK2D CAMK2G CAPZA1 CAPZA2 CCDC125 CCDC146 CCM2 CCNG2 CCNT2 CD180 CD38 CD47 CD80 CDC37L1 CDC42 CDC42SE2 CDC6 CDCA2 CDK13 CDK17 CDK19 CDKAL1 CDKL3 CELF2 CELF4 CELSR1 CENPV CEP164 CEP97 CFAP251 CFAP43 CHD1 CHD9 CHST3 CMSS1 CMTM6 CMTR1 CNOT1 CNOT2 CNOT6L COL4A2 COMMD3-BMI1 COMMD6 COP1 COQ2 CORO1C COX5A CPLX2 CPN1 CRACDL CREBRF CSDE1 CTNNA1 CTSE CTSK CUEDC1 CXXC5 CYFIP2 CYRIA CYRIB CYTH1 CYTIP DAPP1 DARS1 DCPS DCUN1D1 DENND4A DENND4B DGKA DGKD DGKG DHX15 DHX40 DIDO1 DIPK1A DLK1 DNAJC15 DNM3 DOCK10 DOCK9 DPP8 DSTYK DTX2 DYM DYRK1A E2F2 EDEM1 EFNA1 EIF2D EIF3D EIF4B EIF4G2 ELF1 ELMO1 EML1 ENO1 ENTHD1 ENTPD7 EPB41L4B EPS15L1 ERF ETFBKMT ETS1 EXOC2 EXOC3L1 F12 FAM117A FAM149B1 FAM178B FAM20B FAM43A FBXL17 FBXO42 FCRL1 FEM1C FGD2 FGFR1OP2 FKBP8 FLAD1 FOXC1 FOXM1 FOXN3 FRAT1 FRS2 FRYL FXR1 FYN FYTTD1 G3BP1 GALNT14 GALNT7 GCNT1 GFI1B GFOD1 GGA1 GIMAP4 GJA3 GLO1 GM2A GMDS GNA13 GNB1 GNG12 GNG7 GPATCH8 GPBP1 GPM6B GPRC5C GSE1 GSK3B GTF2A1 GTF3C6 H3C1 H3C3 H6PD HDAC7 HEG1 HES6 HFM1 HIKESHI HIPK1 HIPK2 HIVEP2 HJURP HLCS HMBS HNRNPC HNRNPF HNRNPR HNRNPU HPF1 HSDL1 HVCN1 ICE2 IER5 IFNG IGF2BP3 IKZF3 IL10RA IL12A IL17RA ILDR1 IMMT ING1 INPP5D IPO7 IQGAP1 IRAG1 IRAG2 IRF2 IRF2BP2 IRF8 ITPK1 ITPKB ITPR2 ITSN2 IVD JADE1 JAKMIP1 JARID2 KANSL1 KANSL2 KCNMB3 KCTD2 KCTD5 KDM4A KIAA1671 KIAA1958 KLF3 KLHDC1 KMO KPNA3 KRT222 KSR1 LBH LEO1 LIMS1 LMO4 LMTK2 LNPEP LRCH1 LRRC4C LRRC8C LSM12 LSM6 LTA MACROH2A1 MAML3 MAN1A1 MAP3K14 MAP3K5 MAP3K8 MAP4K4 MAP4K5 MAPRE2 MARCHF1 MASP2 MAST4 MATR3 MBNL1 MBP MCL1 MCOLN3 MCPH1 MCTP2 MED12L MED13L MEF2C METAP2 METTL3 MGAT4A MID1 MILR1 MND1 MORN3 MPPE1 MSL1 MSRA MTA3 MTDH MTPN MTSS1 MUL1 MYBL1 MYLIP MYO1D MYO1E MYOM1 NAA15 NAA16 NAP1L1 NAV2 NCBP1 NDST1 NEDD4L NEDD9 NFATC1 NFIA NFKB1 NFYC NIPBL NOD2 NR1H2 NR2C2 NR3C1 NSMCE1 NSMCE2 NUAK2 NUCKS1 NUDT3 NUP210 NUP58 OARD1 OR2Z1 OR6S1 OSBPL3 OSBPL9 OTUB2 OTUD5 OXR1 P2RX7 PAG1 PAN3 PARP8 PARVB PCED1B PCMTD1 PDE3B PDLIM3 PDLIM5 PDZD2 PECAM1 PGAP2 PHF21A PHIP PIK3AP1 PIK3C2B PIK3CD PIP4K2A PKD2L2 PKIG PLAU PLAUR PLEK2 PLEKHA2 PLEKHF2 PLPP3 PLXNC1 PNISR POLI POLR1C POU2F1 PPP1CA PPP1R12A PPP2R5C PPP3CA PPP3CC PRAG1 PRDM10 PRIM2 PRIMPOL PRKCD PRKCE PRRC2C PSMA3 PSPC1 PTBP2 PTBP3 PTK2B PTP4A2 PTP4A3 PTPN1 PTPN12 PTPN2 PTPRJ PUM1 PWP2 QPRT RAB10 RAB9A RABGAP1L RALGPS2 RAMP1 RAP1A RAPGEF5 RASA3 RASGRF1 RASGRP1 RASGRP3 RASSF3 RBBP6 RBM27 RBM47 RBMS1 RBPMS RCBTB2 RCC2 RCSD1 RECK REEP3 RELN RELT RENBP RERE REST RFC4 RFX7 RGL1 RHOBTB2 RHOQ RIN3 RIPOR2 RLIM RMND5B RNASEH2B RNF115 RNF144A RNF157 RNLS ROCK2 RPF1 RPRD2 RPS20 RPS6KA5 RREB1 RRP1 RUBCNL RUNX2 RUNX3 SCAF4 SCMH1 SCML4 SCN8A SDCCAG8 SEC11C SEC24A SEC63 SELENON SELL SEMA4B SEMA4D SENP1 SENP6 SERBP1 SERINC5 SERP1 SESN1 SESN3 SETD3 SF1 SF3A2 SFI1 SGK3 SGMS1 SH3BP5 SH3KBP1 SHE SIMC1 SIPA1L2 SLC16A1 SLC16A4 SLC20A2 SLC25A19 SLC25A45 SLC25A51 SLC35E3 SLC38A1 SLC39A13 SLC44A3 SLC44A4 SLC49A4 SLC7A7 SLC9A7 SLF2 SMAD7 SMARCC1 SMC4 SMCHD1 SMIM14 SMPD3 SMS SNRNP70 SNX2 SNX30 SNX5 SNX9 SOCS2 SORL1 SOS1 SOST SOX4 SOX5 SP1 SP140 SP140L SP2 SP3 SPATA13 SPECC1L SPIN1 SPRED2 SREBF2 SRGAP2 SRGN SRP68 SRRM2 SSBP3 SSH2 SSMEM1 ST3GAL6 ST6GAL1 ST8SIA4 STK10 STK24 STK26 STOML1 STX17 STX8 SUPT16H SUSD1 SUSD3 SUV39H1 SWAP70 SYF2 SYNE3 SYNPO TBC1D1 TBC1D14 TBC1D15 TBCA TBCC TBXAS1 TCF20 TCF4 TFAP4 TG TGIF1 TIFA TLE3 TMCC3 TMEM131 TMEM163 TMEM243 TMEM255A TMPO TMSB10 TNFAIP8 TNFRSF13B TNIP1 TNKS TNNI2 TNPO2 TNPO3 TNRC18 TNRC6B TNRC6C TOR1AIP1 TRAF3 TRAF3IP3 TRAK1 TRIM8 TRIO TSPAN14 TTC28 TTC7B TULP2 UBAC2 UBASH3A UBE2D3 UBE2E1 UBE2N UBE4B UBL7 UBXN11 UCK2 UHRF2 UMAD1 USP3 UVRAG VGLL4 VPS37B VWA8 WASF2 WDFY4 WDR81 WDR82 WDTC1 WWOX XPNPEP2 XPO4 XPOT XRCC6 XXYLT1 XYLT1 YLPM1 YWHAZ ZBTB1 ZBTB35 ZBTB7A ZCCHC7 ZDHHC19 ZFAND3 ZFP36L2 ZFPM1 ZFX ZMIZ1 ZNF207 ZNF208 ZNF217 ZNF268 ZNF407 ZNF516 ZNF608 ZNF616 ZNF664 ZNF704 ZNF710 ZNRF1 ZNRF2

Column: 41467_2021_27704_MOESM4_ESM.xlsx-Cancer_Gene_Census-Unnamed_2
Caption: genes listed in the Cancer Gene Census19 (Fig. 1c, upper panel and Supplementary Data **2**)  Supplementary Data 2
Genes (109): AFF1 AFF3 AKT2 APC ARID1A ARID1B BCL11A BCL2L12 BCOR BRAF BTK CALR CBL CBLB CCDC6 CCND1 CCND3 CCR7 CDK12 CREBBP CRTC3 CTCF CTNNB1 CUL3 CUX1 CXCR4 DDX6 EBF1 EML4 ERG ETV6 EZH2 FBXO11 FBXW7 FGFR1 FGFR2 FLI1 FNBP1 FOXO1 FOXP1 FUBP1 GATA2 GATA3 GNAQ GNAS IKZF1 IRF4 JAK1 JAK3 JAZF1 KDM6A KMT2C KTN1 LCP1 LEPROTL1 LSM14A MAML2 MAP3K1 MECOM MLLT10 MLLT3 MRTFA MSI2 MSN MYB MYC NCOA2 NOTCH2 NT5C2 PABPC1 PHF6 PICALM PIK3R1 POU2AF1 PRDM1 PRDM16 PRDM2 PRKCB PTEN PTPRC RAD21 RAD51B RAF1 RB1 RHOA RPN1 RUNX1 SETD2 SF3B1 SGK1 SRSF3 STAG1 STAG2 SUZ12 SYK TBL1XR1 TCF12 TEC TFE3 TFRC TGFBR2 THRAP3 TPM3 TPM4 TPR YWHAE ZEB1 ZFHX3 ZNRF3

Column: 41467_2021_27704_MOESM4_ESM.xlsx-Cancer_Gene_Census-Unnamed_3
Caption: genes listed in the Cancer Gene Census19 (Fig. 1c, upper panel and Supplementary Data **2**)  Supplementary Data 2
Genes (607): A1CF ABI1 ABL1 ABL2 ACKR3 ACSL3 ACSL6 ACVR1 ACVR2A AFDN AFF4 AKAP9 AKT1 AKT3 ALDH2 ALK AMER1 ANK1 APOBEC3B AR ARAF ARHGAP26 ARHGAP5 ARHGEF10 ARHGEF10L ARHGEF12 ARID2 ARNT ASPSCR1 ASXL1 ASXL2 ATF1 ATIC ATM ATP1A1 ATP2B3 ATR ATRX AXIN1 AXIN2 B2M BAP1 BARD1 BAX BAZ1A BCL10 BCL11B BCL2 BCL3 BCL6 BCL7A BCL9 BCL9L BCLAF1 BCORL1 BCR BIRC3 BIRC6 BLM BMP5 BMPR1A BRCA1 BRCA2 BRD3 BRD4 BRIP1 BTG1 BUB1B CACNA1D CAMTA1 CANT1 CARD11 CARS1 CASP3 CASP8 CASP9 CBFA2T3 CBFB CBLC CCNB1IP1 CCNC CCND2 CCNE1 CCR4 CD209 CD274 CD28 CD74 CD79A CD79B CDC73 CDH1 CDH10 CDH11 CDH17 CDK4 CDK6 CDKN1A CDKN1B CDKN2A CDKN2C CDX2 CEBPA CEP43 CEP89 CHCHD7 CHD2 CHD4 CHEK2 CHIC2 CHST11 CIC CIITA CLIP1 CLP1 CLTC CLTCL1 CNBD1 CNBP CNOT3 CNTNAP2 CNTRL COL1A1 COL2A1 COL3A1 COX6C CPEB3 CREB1 CREB3L1 CREB3L2 CRLF2 CRNKL1 CRTC1 CSF1R CSF3R CSMD3 CTNNA2 CTNND1 CTNND2 CYLD CYP2C8 CYSLTR2 DAXX DCAF12L2 DCC DCTN1 DDB2 DDIT3 DDR2 DDX10 DDX3X DDX5 DEK DGCR8 DICER1 DNAJB1 DNM2 DNMT3A DROSHA ECT2L EED EGFR EIF1AX EIF3E EIF4A2 ELF3 ELF4 ELK4 ELL ELN EP300 EPAS1 EPHA3 EPHA7 EPS15 ERBB2 ERBB3 ERBB4 ERC1 ERCC2 ERCC3 ERCC4 ERCC5 ESR1 ETNK1 ETV1 ETV4 ETV5 EWSR1 EXT1 EXT2 EZR FAM131B FAM135B FAM47C FANCA FANCC FANCD2 FANCE FANCF FANCG FAS FAT1 FAT3 FAT4 FBLN2 FCGR2B FCRL4 FEN1 FES FEV FGFR3 FGFR4 FH FHIT FIP1L1 FKBP9 FLCN FLNA FLT3 FLT4 FOXA1 FOXL2 FOXO3 FOXO4 FOXR1 FSTL3 FUS GAS7 GATA1 GLI1 GMPS GNA11 GOLGA5 GOPC GPC3 GPC5 GPHN GRIN2A GRM3 H3-3A H3-3B H3C2 H4C9 HERPUD1 HEY1 HIF1A HIP1 HLA-A HLF HMGA1 HMGA2 HNF1A HNRNPA2B1 HOOK3 HOXA11 HOXA13 HOXA9 HOXC11 HOXC13 HOXD11 HOXD13 HRAS HSP90AA1 HSP90AB1 ID3 IDH1 IDH2 IGF2BP2 IGH IGK IGL IKBKB IL2 IL21R IL6ST IL7R IRS4 ISX ITGAV ITK JAK2 JUN KAT6A KAT6B KAT7 KCNJ5 KDM5A KDM5C KDR KDSR KEAP1 KIAA1549 KIF5B KIT KLF4 KLF6 KLK2 KMT2A KMT2D KNL1 KNSTRN KRAS LARP4B LASP1 LATS1 LATS2 LCK LEF1 LHFPL6 LIFR LMNA LMO1 LMO2 LPP LRIG3 LRP1B LYL1 LZTR1 MACC1 MAF MAFB MALT1 MAP2K1 MAP2K2 MAP2K4 MAP3K13 MAPK1 MAX MB21D2 MDM2 MDM4 MED12 MEN1 MET MGMT MITF MLF1 MLH1 MLLT1 MLLT11 MLLT6 MN1 MNX1 MPL MSH2 MSH6 MTCP1 MTOR MUC1 MUC16 MUC4 MUTYH MYCL MYCN MYD88 MYH11 MYH9 MYO5A MYOD1 N4BP2 NAB2 NACA NBEA NBN NCKIPSD NCOA1 NCOA4 NCOR1 NCOR2 NDRG1 NF1 NF2 NFATC2 NFE2L2 NFIB NFKB2 NFKBIE NIN NKX2-1 NONO NOTCH1 NPM1 NR4A3 NRAS NRG1 NSD1 NSD2 NSD3 NTHL1 NTRK1 NTRK3 NUMA1 NUP214 NUP98 NUTM1 NUTM2B NUTM2D OLIG2 OMD P2RY8 PAFAH1B2 PALB2 PATZ1 PAX3 PAX5 PAX7 PAX8 PBRM1 PBX1 PCBP1 PCM1 PDCD1LG2 PDE4DIP PDGFB PDGFRA PDGFRB PER1 PHOX2B PIERCE2 PIK3CA PIK3CB PIM1 PLAG1 PLCG1 PML PMS1 PMS2 POLD1 POLE POLG POLQ POT1 POU5F1 PPARG PPFIBP1 PPM1D PPP2R1A PPP6C PRCC PREX2 PRF1 PRKACA PRKAR1A PRPF40B PRRX1 PSIP1 PTCH1 PTK6 PTPN11 PTPN13 PTPN6 PTPRB PTPRD PTPRK PTPRT PWWP2A QKI RABEP1 RAC1 RAD17 RALGDS RANBP2 RAP1GDS1 RARA RBM10 RBM15 RECQL4 REL RET RFWD3 RGPD3 RGS7 RHOH RMI2 RNF213 RNF43 ROBO2 ROS1 RPL10 RPL22 RPL5 RSPO2 RSPO3 RUNX1T1 S100A7 SALL4 SBDS SDC4 SDHA SDHAF2 SDHB SDHC SDHD SET SETBP1 SETD1B SETDB1 SFPQ SFRP4 SH2B3 SH3GL1 SHTN1 SIRPA SIX1 SIX2 SKI SLC34A2 SLC45A3 SMAD2 SMAD3 SMAD4 SMARCA4 SMARCB1 SMARCD1 SMARCE1 SMC1A SMO SND1 SNX29 SOCS1 SOX2 SOX21 SPECC1 SPEN SPOP SRC SRGAP3 SRSF2 SS18 SS18L1 SSX1 SSX2 SSX4 STAT3 STAT5B STAT6 STIL STK11 STRN SUFU TAF15 TAL1 TAL2 TBX3 TCEA1 TCF3 TCF7L2 TCL1A TENT5C TERT TET1 TET2 TFEB TFG TFPT TLX1 TLX3 TMEM127 TMPRSS2 TNC TNFAIP3 TNFRSF14 TNFRSF17 TOP1 TP53 TP63 TRA TRAF7 TRB TRD TRIM24 TRIM27 TRIM33 TRIP11 TRRAP TSC1 TSC2 TSHR U2AF1 UBR5 USP44 USP6 USP8 VAV1 VHL VTI1A WAS WDCP WIF1 WNK2 WRN WT1 WWTR1 XPA XPC XPO1 ZBTB16 ZCCHC8 ZMYM2 ZMYM3 ZNF331 ZNF384 ZNF429 ZNF479 ZNF521 ZRSR2

Column: 41467_2021_27704_MOESM4_ESM.xlsx-DLBCL_driver_-_Reddy_et_al-VENN_diagramm_-_Figure_1c_lower_panel
Caption: genes listed in the Cancer Gene Census19 (Fig. 1c, upper panel and Supplementary Data **2**)  Supplementary Data 2
Genes (723): AANAT ABCB1 ACACB ACAP2 ACVRL1 ADD3 ADGRE5 ADRB2 AFF1 AFF3 AGO2 AGPAT3 AHNAK AICDA AJUBA AKAP12 AKAP13 AKNA AKR1A1 AKT2 ALG14 ANKRD11 ANKRD28 ANKRD44 ANKS1A ANP32B ANTXR1 APC API5 ARHGAP11A ARHGAP17 ARHGDIB ARHGEF3 ARID3A ARID3B ARIH1 ARMC9 ASAP1 ATF7 ATF7IP ATP10D ATP11B ATP13A3 ATP1B3 ATRNL1 ATXN7L1 B3GNT2 B4GALT5 BACH2 BAIAP2 BAZ2B BCL11A BCL2L1 BCL2L11 BCL2L12 BCOR BFSP2 BHLHE41 BICRA BLNK BMAL1 BMI1 BOD1L1 BRWD3 BTD C8orf44-SGK3 C9orf85 CABCOCO1 CACNA1E CACNB1 CALR CAMK2D CAMK2G CAPZA1 CAPZA2 CBL CCDC125 CCDC146 CCDC6 CCM2 CCND1 CCNG2 CCNT2 CCR7 CD180 CD38 CD47 CD80 CDC37L1 CDC42 CDC42SE2 CDC6 CDCA2 CDK12 CDK13 CDK17 CDK19 CDKAL1 CDKL3 CELF2 CELF4 CELSR1 CENPV CEP164 CEP97 CFAP251 CFAP43 CHD9 CHST3 CMSS1 CMTM6 CMTR1 CNOT1 CNOT2 CNOT6L COL4A2 COMMD3-BMI1 COMMD6 COP1 COQ2 CORO1C COX5A CPLX2 CPN1 CRACDL CREBRF CRTC3 CSDE1 CTCF CTNNA1 CTNNB1 CTSE CTSK CUEDC1 CUL3 CUX1 CXXC5 CYFIP2 CYRIA CYRIB CYTH1 CYTIP DAPP1 DARS1 DCPS DCUN1D1 DDX6 DENND4A DENND4B DGKA DGKD DGKG DHX15 DHX40 DIDO1 DIPK1A DLK1 DNAJC15 DNM3 DOCK10 DOCK9 DPP8 DSTYK DTX2 DYM DYRK1A E2F2 EDEM1 EFNA1 EIF2D EIF3D EIF4B EIF4G2 ELF1 ELMO1 EML1 EML4 ENO1 ENTHD1 ENTPD7 EPB41L4B EPS15L1 ERF ERG ETFBKMT EXOC2 EXOC3L1 F12 FAM117A FAM149B1 FAM178B FAM20B FAM43A FBXL17 FBXO11 FBXO42 FCRL1 FEM1C FGD2 FGFR1 FGFR1OP2 FGFR2 FKBP8 FLAD1 FLI1 FNBP1 FOXC1 FOXM1 FOXN3 FRAT1 FRS2 FRYL FXR1 FYN FYTTD1 G3BP1 GALNT14 GALNT7 GATA2 GATA3 GCNT1 GFI1B GFOD1 GGA1 GIMAP4 GJA3 GLO1 GM2A GMDS GNAQ GNB1 GNG12 GNG7 GPATCH8 GPBP1 GPM6B GPRC5C GSE1 GSK3B GTF2A1 GTF3C6 H3C1 H3C3 H6PD HDAC7 HEG1 HES6 HFM1 HIKESHI HIPK1 HIPK2 HIVEP2 HJURP HLCS HMBS HNRNPC HNRNPF HNRNPR HPF1 HSDL1 HVCN1 ICE2 IER5 IFNG IGF2BP3 IKZF1 IL10RA IL12A IL17RA ILDR1 IMMT ING1 INPP5D IPO7 IQGAP1 IRAG1 IRAG2 IRF2 IRF2BP2 ITPK1 ITPKB ITPR2 ITSN2 IVD JADE1 JAKMIP1 JARID2 JAZF1 KANSL1 KANSL2 KCNMB3 KCTD2 KCTD5 KDM4A KDM6A KIAA1671 KIAA1958 KLF3 KLHDC1 KMO KMT2C KPNA3 KRT222 KSR1 KTN1 LBH LCP1 LEO1 LEPROTL1 LIMS1 LMO4 LMTK2 LNPEP LRCH1 LRRC4C LRRC8C LSM12 LSM14A LSM6 LTA MACROH2A1 MAML2 MAML3 MAN1A1 MAP3K1 MAP3K14 MAP3K5 MAP3K8 MAP4K5 MAPRE2 MARCHF1 MASP2 MAST4 MATR3 MBNL1 MBP MCOLN3 MCPH1 MCTP2 MED12L MED13L MEF2C METAP2 METTL3 MGAT4A MID1 MILR1 MLLT10 MLLT3 MND1 MORN3 MPPE1 MRTFA MSI2 MSL1 MSN MSRA MTA3 MTDH MTPN MTSS1 MUL1 MYBL1 MYLIP MYO1D MYO1E MYOM1 NAA15 NAA16 NAP1L1 NAV2 NCBP1 NCOA2 NDST1 NEDD4L NEDD9 NFATC1 NFIA NFKB1 NFYC NIPBL NOD2 NR1H2 NR2C2 NR3C1 NSMCE1 NSMCE2 NT5C2 NUAK2 NUCKS1 NUDT3 NUP210 NUP58 OARD1 OR2Z1 OR6S1 OSBPL3 OSBPL9 OTUB2 OTUD5 OXR1 P2RX7 PABPC1 PAG1 PAN3 PARP8 PARVB PCED1B PCMTD1 PDE3B PDLIM3 PDLIM5 PDZD2 PECAM1 PGAP2 PHF21A PHIP PICALM PIK3AP1 PIK3C2B PIP4K2A PKD2L2 PKIG PLAU PLAUR PLEK2 PLEKHA2 PLEKHF2 PLPP3 PLXNC1 PNISR POLI POLR1C POU2AF1 POU2F1 PPP1CA PPP1R12A PPP2R5C PPP3CA PPP3CC PRAG1 PRDM10 PRDM16 PRDM2 PRIM2 PRIMPOL PRKCB PRKCD PRKCE PRRC2C PSMA3 PSPC1 PTBP2 PTBP3 PTK2B PTP4A2 PTP4A3 PTPN1 PTPN12 PTPN2 PTPRC PTPRJ PUM1 PWP2 QPRT RAB10 RAB9A RABGAP1L RAD21 RAD51B RAF1 RALGPS2 RAMP1 RAP1A RAPGEF5 RASA3 RASGRF1 RASGRP1 RASGRP3 RASSF3 RBBP6 RBM27 RBM47 RBMS1 RBPMS RCBTB2 RCC2 RCSD1 RECK REEP3 RELN RELT RENBP RERE REST RFC4 RFX7 RGL1 RHOBTB2 RHOQ RIN3 RIPOR2 RLIM RMND5B RNASEH2B RNF115 RNF144A RNF157 RNLS ROCK2 RPF1 RPN1 RPRD2 RPS20 RPS6KA5 RREB1 RRP1 RUBCNL RUNX2 RUNX3 SCAF4 SCMH1 SCML4 SCN8A SDCCAG8 SEC11C SEC24A SEC63 SELENON SELL SEMA4B SEMA4D SENP1 SENP6 SERBP1 SERINC5 SERP1 SESN1 SESN3 SETD3 SF1 SF3A2 SFI1 SGK3 SGMS1 SH3BP5 SH3KBP1 SHE SIMC1 SIPA1L2 SLC16A1 SLC16A4 SLC20A2 SLC25A19 SLC25A45 SLC25A51 SLC35E3 SLC38A1 SLC39A13 SLC44A3 SLC44A4 SLC49A4 SLC7A7 SLC9A7 SLF2 SMAD7 SMARCC1 SMC4 SMCHD1 SMIM14 SMPD3 SMS SNRNP70 SNX2 SNX30 SNX5 SNX9 SOCS2 SORL1 SOS1 SOST SOX4 SOX5 SP1 SP140 SP140L SP2 SP3 SPATA13 SPECC1L SPIN1 SPRED2 SREBF2 SRGAP2 SRGN SRP68 SRRM2 SRSF3 SSBP3 SSH2 SSMEM1 ST3GAL6 ST6GAL1 ST8SIA4 STAG1 STAG2 STK10 STK24 STK26 STOML1 STX17 STX8 SUPT16H SUSD1 SUSD3 SUV39H1 SUZ12 SWAP70 SYF2 SYNE3 SYNPO TBC1D1 TBC1D14 TBC1D15 TBCA TBCC TBXAS1 TCF12 TCF20 TCF4 TEC TFAP4 TFE3 TFRC TG TGIF1 THRAP3 TIFA TLE3 TMCC3 TMEM131 TMEM163 TMEM243 TMEM255A TMPO TMSB10 TNFAIP8 TNFRSF13B TNIP1 TNKS TNNI2 TNPO2 TNPO3 TNRC18 TNRC6B TNRC6C TOR1AIP1 TPM3 TPM4 TPR TRAF3 TRAF3IP3 TRAK1 TRIM8 TRIO TSPAN14 TTC28 TTC7B TULP2 UBAC2 UBASH3A UBE2D3 UBE2E1 UBE2N UBE4B UBL7 UBXN11 UCK2 UHRF2 UMAD1 USP3 UVRAG VGLL4 VPS37B VWA8 WASF2 WDFY4 WDR81 WDR82 WDTC1 WWOX XPNPEP2 XPO4 XPOT XRCC6 XXYLT1 XYLT1 YLPM1 YWHAE YWHAZ ZBTB1 ZBTB35 ZCCHC7 ZDHHC19 ZEB1 ZFAND3 ZFHX3 ZFP36L2 ZFPM1 ZMIZ1 ZNF207 ZNF208 ZNF217 ZNF268 ZNF407 ZNF516 ZNF616 ZNF664 ZNF704 ZNF710 ZNRF1 ZNRF2 ZNRF3

Column: 41467_2021_27704_MOESM4_ESM.xlsx-DLBCL_driver_-_Reddy_et_al-Unnamed_2
Caption: genes listed in the Cancer Gene Census19 (Fig. 1c, upper panel and Supplementary Data **2**)  Supplementary Data 2
Genes (50): ANKRD17 ARID1A ARID1B ARID5B BRAF BTK CBLB CCND3 CHD1 CREBBP CXCR4 EBF1 ETS1 ETV6 EZH2 FBXW7 FOXO1 FOXP1 FUBP1 GNA13 GNAS HNRNPU IKZF3 IRF4 IRF8 JAK1 JAK3 MAP4K4 MCL1 MECOM MYB MYC NOTCH2 PHF6 PIK3CD PIK3R1 PRDM1 PTEN RB1 RHOA RUNX1 SETD2 SF3B1 SGK1 SYK TBL1XR1 TGFBR2 ZBTB7A ZFX ZNF608

Column: 41467_2021_27704_MOESM4_ESM.xlsx-DLBCL_driver_-_Reddy_et_al-Unnamed_3
Caption: genes listed in the Cancer Gene Census19 (Fig. 1c, upper panel and Supplementary Data **2**)  Supplementary Data 2
Genes (98): ACTB ATM ATR B2M BCL10 BCL2 BCL6 BCL7A BIRC6 BRINP3 BTBD3 BTG1 BTG2 CARD11 CASP8 CD22 CD58 CD70 CD79B CD83 CDC50A CDC73 CDKN2A CHD8 CHST2 CIITA DCAF6 DDX10 DDX3X DICER1 DNMT3A DUSP2 EP300 FAS GNAI2 GOLGA5 H1-4 HNRNPD HRAS IKBKB IL16 INO80 JUNB KCMF1 KLHL14 KLHL6 KMT2C KRAS LIN54 MAGT1 MAP2K1 MARK1 MEF2B MET MGA MSH2 MSH6 MTOR MYD88 NCOR1 NF1 NFKB2 NFKBIA NFKBIE PAX5 PIM1 PIM2 POU2F2 PTPN6 PTPRK RARA RRAGC S1PR2 SETD1B SETD5 SMARCA4 SOCS1 SPEN STAT3 STAT5B STAT6 TAF1 TCL1A TET2 TIPARP TMSB4X TNFAIP3 TNFRSF14 TOX TP53 UBE2A UBR5 WAC XPO1 YY1 ZEB2 ZFAT ZNF292

Column: 41467_2021_27704_MOESM4_ESM.xlsx-DLBCL_driver_-Chapuy_et_al-VENN_diagramm_-_Figure_1c_lower_panel
Caption: genes listed in the Cancer Gene Census19 (Fig. 1c, upper panel and Supplementary Data **2**)  Supplementary Data 2
Genes (751): AANAT ABCB1 ACACB ACAP2 ACVRL1 ADD3 ADGRE5 ADRB2 AFF1 AFF3 AGO2 AGPAT3 AHNAK AICDA AJUBA AKAP12 AKAP13 AKNA AKR1A1 AKT2 ALG14 ANKRD11 ANKRD17 ANKRD28 ANKRD44 ANKS1A ANP32B ANTXR1 APC API5 ARHGAP11A ARHGAP17 ARHGDIB ARHGEF3 ARID1A ARID1B ARID3A ARID3B ARID5B ARIH1 ARMC9 ASAP1 ATF7 ATF7IP ATP10D ATP11B ATP13A3 ATP1B3 ATRNL1 ATXN7L1 B3GNT2 B4GALT5 BACH2 BAIAP2 BAZ2B BCL2L1 BCL2L11 BCL2L12 BCOR BFSP2 BHLHE41 BICRA BLNK BMAL1 BMI1 BOD1L1 BRWD3 BTD BTK C8orf44-SGK3 C9orf85 CABCOCO1 CACNA1E CACNB1 CALR CAMK2D CAMK2G CAPZA1 CAPZA2 CBL CBLB CCDC125 CCDC146 CCDC6 CCM2 CCND1 CCNG2 CCNT2 CCR7 CD180 CD38 CD47 CD80 CDC37L1 CDC42 CDC42SE2 CDC6 CDCA2 CDK12 CDK13 CDK17 CDK19 CDKAL1 CDKL3 CELF2 CELF4 CELSR1 CENPV CEP164 CEP97 CFAP251 CFAP43 CHD1 CHD9 CHST3 CMSS1 CMTM6 CMTR1 CNOT1 CNOT2 CNOT6L COL4A2 COMMD3-BMI1 COMMD6 COP1 COQ2 CORO1C COX5A CPLX2 CPN1 CRACDL CREBRF CRTC3 CSDE1 CTCF CTNNA1 CTNNB1 CTSE CTSK CUEDC1 CUL3 CUX1 CXXC5 CYFIP2 CYRIA CYRIB CYTH1 CYTIP DAPP1 DARS1 DCPS DCUN1D1 DDX6 DENND4A DENND4B DGKA DGKD DGKG DHX15 DHX40 DIDO1 DIPK1A DLK1 DNAJC15 DNM3 DOCK10 DOCK9 DPP8 DSTYK DTX2 DYM DYRK1A E2F2 EDEM1 EFNA1 EIF2D EIF3D EIF4B EIF4G2 ELF1 ELMO1 EML1 EML4 ENO1 ENTHD1 ENTPD7 EPB41L4B EPS15L1 ERF ERG ETFBKMT EXOC2 EXOC3L1 F12 FAM117A FAM149B1 FAM178B FAM20B FAM43A FBXL17 FBXO11 FBXO42 FBXW7 FCRL1 FEM1C FGD2 FGFR1 FGFR1OP2 FGFR2 FKBP8 FLAD1 FLI1 FNBP1 FOXC1 FOXM1 FOXN3 FOXO1 FOXP1 FRAT1 FRS2 FRYL FUBP1 FXR1 FYN FYTTD1 G3BP1 GALNT14 GALNT7 GATA2 GATA3 GCNT1 GFI1B GFOD1 GGA1 GIMAP4 GJA3 GLO1 GM2A GMDS GNAQ GNAS GNB1 GNG12 GNG7 GPATCH8 GPBP1 GPM6B GPRC5C GSE1 GSK3B GTF2A1 GTF3C6 H3C1 H3C3 H6PD HDAC7 HEG1 HES6 HFM1 HIKESHI HIPK1 HIPK2 HIVEP2 HJURP HLCS HMBS HNRNPC HNRNPF HNRNPR HNRNPU HPF1 HSDL1 ICE2 IER5 IFNG IGF2BP3 IKZF1 IL10RA IL12A IL17RA ILDR1 IMMT ING1 INPP5D IPO7 IQGAP1 IRAG1 IRAG2 IRF2 IRF2BP2 IRF4 ITPK1 ITPKB ITPR2 ITSN2 IVD JADE1 JAK1 JAK3 JAKMIP1 JARID2 JAZF1 KANSL1 KANSL2 KCNMB3 KCTD2 KCTD5 KDM4A KDM6A KIAA1671 KIAA1958 KLF3 KLHDC1 KMO KMT2C KPNA3 KRT222 KSR1 KTN1 LBH LCP1 LEO1 LEPROTL1 LIMS1 LMO4 LMTK2 LNPEP LRCH1 LRRC4C LRRC8C LSM12 LSM14A LSM6 LTA MACROH2A1 MAML2 MAML3 MAN1A1 MAP3K1 MAP3K14 MAP3K5 MAP3K8 MAP4K4 MAP4K5 MAPRE2 MARCHF1 MASP2 MAST4 MATR3 MBNL1 MBP MCL1 MCOLN3 MCPH1 MCTP2 MECOM MED12L MED13L MEF2C METAP2 METTL3 MGAT4A MID1 MILR1 MLLT10 MLLT3 MND1 MORN3 MPPE1 MRTFA MSI2 MSL1 MSN MSRA MTA3 MTDH MTPN MTSS1 MUL1 MYB MYBL1 MYC MYLIP MYO1D MYO1E MYOM1 NAA15 NAA16 NAP1L1 NAV2 NCBP1 NCOA2 NDST1 NEDD4L NEDD9 NFATC1 NFIA NFKB1 NFYC NIPBL NOD2 NR1H2 NR2C2 NR3C1 NSMCE1 NSMCE2 NT5C2 NUAK2 NUCKS1 NUDT3 NUP210 NUP58 OARD1 OR2Z1 OR6S1 OSBPL3 OSBPL9 OTUB2 OTUD5 OXR1 P2RX7 PABPC1 PAG1 PAN3 PARP8 PARVB PCED1B PCMTD1 PDE3B PDLIM3 PDLIM5 PDZD2 PECAM1 PGAP2 PHF21A PHF6 PHIP PICALM PIK3AP1 PIK3C2B PIK3CD PIK3R1 PIP4K2A PKD2L2 PKIG PLAU PLAUR PLEK2 PLEKHA2 PLEKHF2 PLPP3 PLXNC1 PNISR POLI POLR1C POU2F1 PPP1CA PPP1R12A PPP2R5C PPP3CA PPP3CC PRAG1 PRDM10 PRDM16 PRDM2 PRIM2 PRIMPOL PRKCD PRKCE PRRC2C PSMA3 PSPC1 PTBP2 PTBP3 PTK2B PTP4A2 PTP4A3 PTPN1 PTPN12 PTPN2 PTPRC PTPRJ PUM1 PWP2 QPRT RAB10 RAB9A RABGAP1L RAD21 RAD51B RAF1 RALGPS2 RAMP1 RAP1A RAPGEF5 RASA3 RASGRF1 RASGRP1 RASGRP3 RASSF3 RB1 RBBP6 RBM27 RBM47 RBMS1 RBPMS RCBTB2 RCC2 RCSD1 RECK REEP3 RELN RELT RENBP RERE REST RFC4 RFX7 RGL1 RHOBTB2 RHOQ RIN3 RIPOR2 RLIM RMND5B RNASEH2B RNF115 RNF144A RNF157 RNLS ROCK2 RPF1 RPN1 RPRD2 RPS20 RPS6KA5 RREB1 RRP1 RUBCNL RUNX1 RUNX2 RUNX3 SCAF4 SCMH1 SCML4 SCN8A SDCCAG8 SEC11C SEC24A SEC63 SELENON SELL SEMA4B SEMA4D SENP1 SENP6 SERBP1 SERINC5 SERP1 SESN1 SESN3 SETD2 SETD3 SF1 SF3A2 SFI1 SGK3 SGMS1 SH3BP5 SH3KBP1 SHE SIMC1 SIPA1L2 SLC16A1 SLC16A4 SLC20A2 SLC25A19 SLC25A45 SLC25A51 SLC35E3 SLC38A1 SLC39A13 SLC44A3 SLC44A4 SLC49A4 SLC7A7 SLC9A7 SLF2 SMAD7 SMARCC1 SMC4 SMCHD1 SMIM14 SMPD3 SMS SNRNP70 SNX2 SNX30 SNX5 SNX9 SOCS2 SORL1 SOS1 SOST SOX4 SOX5 SP1 SP140 SP140L SP2 SP3 SPATA13 SPECC1L SPIN1 SPRED2 SREBF2 SRGAP2 SRGN SRP68 SRRM2 SRSF3 SSBP3 SSH2 SSMEM1 ST3GAL6 ST6GAL1 ST8SIA4 STAG1 STAG2 STK10 STK24 STK26 STOML1 STX17 STX8 SUPT16H SUSD1 SUSD3 SUV39H1 SUZ12 SWAP70 SYF2 SYK SYNE3 SYNPO TBC1D1 TBC1D14 TBC1D15 TBCA TBCC TBXAS1 TCF12 TCF20 TCF4 TEC TFAP4 TFE3 TFRC TG TGFBR2 TGIF1 THRAP3 TIFA TLE3 TMCC3 TMEM131 TMEM163 TMEM243 TMEM255A TMPO TMSB10 TNFAIP8 TNFRSF13B TNIP1 TNKS TNNI2 TNPO2 TNPO3 TNRC18 TNRC6B TNRC6C TOR1AIP1 TPM3 TPM4 TPR TRAF3 TRAF3IP3 TRAK1 TRIM8 TRIO TSPAN14 TTC28 TTC7B TULP2 UBAC2 UBASH3A UBE2D3 UBE2E1 UBE2N UBE4B UBL7 UBXN11 UCK2 UHRF2 UMAD1 USP3 UVRAG VGLL4 VPS37B VWA8 WASF2 WDFY4 WDR81 WDR82 WDTC1 WWOX XPNPEP2 XPO4 XPOT XRCC6 XXYLT1 XYLT1 YLPM1 YWHAE YWHAZ ZBTB1 ZBTB35 ZBTB7A ZCCHC7 ZDHHC19 ZEB1 ZFAND3 ZFHX3 ZFP36L2 ZFPM1 ZFX ZMIZ1 ZNF207 ZNF208 ZNF217 ZNF268 ZNF407 ZNF516 ZNF608 ZNF616 ZNF664 ZNF704 ZNF710 ZNRF1 ZNRF2 ZNRF3

Column: 41467_2021_27704_MOESM4_ESM.xlsx-DLBCL_driver_-Chapuy_et_al-Unnamed_2
Caption: genes listed in the Cancer Gene Census19 (Fig. 1c, upper panel and Supplementary Data **2**)  Supplementary Data 2
Genes (22): BCL11A BRAF CCND3 CREBBP CXCR4 EBF1 ETS1 ETV6 EZH2 GNA13 HVCN1 IKZF3 IRF8 NOTCH2 POU2AF1 PRDM1 PRKCB PTEN RHOA SF3B1 SGK1 TBL1XR1

Column: 41467_2021_27704_MOESM4_ESM.xlsx-DLBCL_driver_-Chapuy_et_al-Unnamed_3
Caption: genes listed in the Cancer Gene Census19 (Fig. 1c, upper panel and Supplementary Data **2**)  Supplementary Data 2
Genes (75): ACTB B2M BCL10 BCL2 BCL6 BTG1 CARD11 CCL4 CD274 CD58 CD70 CD79B CD83 CDC50A CIITA COQ7 CRIP1 DTX1 EEF1A1 EP300 FAS FUT5 GNAI2 GRB2 H1-2 H1-3 H1-4 H1-5 H2AC17 H2AC6 H2BC12 H2BC21 H3C2 HLA-A HLA-B HLA-C HLA-DMA IGLL5 IL6 KLHL6 KMT2D KRAS LTB LYN MEF2B MYD88 NANOG NAV1 NFKBIA NFKBIE NLRP8 PDE4DIP PIM1 POU2F2 PPP4R3A PRPS1 PTPN6 RAD9A SIN3A SPEN STAT3 STAT6 TLR2 TMSB4X TNFAIP3 TNFRSF14 TOX TP53 UBE2A XPO1 YY1 ZC3H12A ZEB2 ZFP36L1 ZNF423

Column: 41467_2021_27704_MOESM4_ESM.xlsx-DLBCL_CNAs-VENN_diagramm_-_Figure_1e
Caption: genes listed in the Cancer Gene Census19 (Fig. 1c, upper panel and Supplementary Data **2**)  Supplementary Data 2
Genes (624): AANAT ABCB1 ACACB ACVRL1 ADD3 ADGRE5 ADRB2 AFF1 AFF3 AGO2 AGPAT3 AHNAK AICDA AJUBA AKAP12 AKAP13 AKNA AKR1A1 AKT2 ALG14 ANKRD11 ANKRD17 ANKRD28 ANKRD44 ANKS1A ANP32B ANTXR1 APC ARHGAP11A ARHGAP17 ARHGDIB ARID1A ARID3A ARID3B ARID5B ARIH1 ARMC9 ASAP1 ATF7 ATF7IP ATP10D ATP11B ATP1B3 ATRNL1 ATXN7L1 B3GNT2 B4GALT5 BAIAP2 BAZ2B BCL11A BCL2L1 BCL2L11 BCOR BFSP2 BHLHE41 BICRA BLNK BMAL1 BMI1 BOD1L1 BRWD3 BTD BTK C8orf44-SGK3 C9orf85 CABCOCO1 CACNA1E CACNB1 CALR CAMK2D CAMK2G CAPZA1 CAPZA2 CBL CBLB CCDC125 CCDC146 CCDC6 CCND1 CCNG2 CCNT2 CCR7 CD38 CD80 CDC42 CDC42SE2 CDC6 CDCA2 CDK12 CDK13 CDK17 CDKAL1 CDKL3 CELF2 CELF4 CELSR1 CEP164 CFAP43 CHST3 CMTM6 CNOT1 CNOT2 CNOT6L COL4A2 COMMD3-BMI1 COMMD6 COP1 CORO1C COX5A CPLX2 CPN1 CRACDL CREBBP CREBRF CRTC3 CTCF CTNNA1 CTNNB1 CTSK CUEDC1 CUL3 CXCR4 CXXC5 CYFIP2 CYRIA CYRIB CYTH1 CYTIP DAPP1 DARS1 DCPS DCUN1D1 DENND4A DENND4B DGKA DGKD DHX15 DHX40 DIDO1 DIPK1A DLK1 DNM3 DOCK10 DOCK9 DPP8 DSTYK DTX2 DYRK1A E2F2 EDEM1 EFNA1 EIF2D EIF3D EIF4B EIF4G2 ELMO1 EML1 EML4 ENO1 ENTHD1 ENTPD7 EPB41L4B EPS15L1 ERF ERG ETFBKMT ETS1 ETV6 EXOC3L1 F12 FAM117A FAM149B1 FAM178B FAM20B FAM43A FBXL17 FBXO11 FBXO42 FBXW7 FCRL1 FEM1C FGD2 FGFR1 FGFR1OP2 FGFR2 FKBP8 FLI1 FOXC1 FOXM1 FOXN3 FRAT1 FRS2 FRYL FUBP1 FXR1 FYTTD1 G3BP1 GALNT14 GALNT7 GATA2 GATA3 GCNT1 GFI1B GGA1 GIMAP4 GJA3 GM2A GNA13 GNAQ GNAS GNG12 GNG7 GPATCH8 GPBP1 GPM6B GPRC5C GSE1 GSK3B GTF2A1 GTF3C6 H3C1 H3C3 H6PD HDAC7 HEG1 HES6 HFM1 HIKESHI HIPK1 HIPK2 HJURP HLCS HNRNPC HNRNPF HNRNPR HNRNPU HPF1 HSDL1 HVCN1 ICE2 IFNG IKZF1 IKZF3 IL10RA IL17RA ILDR1 IMMT INPP5D IQGAP1 IRAG1 IRF2BP2 IRF4 IRF8 ITPK1 ITPR2 ITSN2 IVD JADE1 JAK1 JAK3 JAKMIP1 JARID2 JAZF1 KANSL1 KCNMB3 KCTD2 KCTD5 KDM4A KDM6A KIAA1671 KIAA1958 KLF3 KLHDC1 KMO KMT2C KRT222 KSR1 KTN1 LBH LCP1 LEO1 LEPROTL1 LIMS1 LMO4 LMTK2 LNPEP LRRC4C LRRC8C LSM12 LSM6 LTA MACROH2A1 MAML2 MAML3 MAP3K14 MAP3K5 MAP3K8 MAP4K4 MAP4K5 MARCHF1 MASP2 MATR3 MBNL1 MCL1 MCOLN3 MCPH1 MCTP2 MECOM MED12L MED13L MEF2C METTL3 MGAT4A MID1 MILR1 MLLT10 MND1 MORN3 MPPE1 MRTFA MSI2 MSL1 MSN MSRA MTA3 MTDH MTPN MTSS1 MUL1 MYB MYBL1 MYC MYLIP MYO1D MYO1E MYOM1 NAA15 NAV2 NCOA2 NDST1 NEDD9 NFIA NFKB1 NFYC NIPBL NOTCH2 NR3C1 NSMCE1 NSMCE2 NT5C2 NUCKS1 NUDT3 NUP58 OR2Z1 OR6S1 OSBPL9 OTUB2 OTUD5 OXR1 P2RX7 PABPC1 PAG1 PAN3 PARP8 PARVB PCMTD1 PDE3B PDLIM3 PDLIM5 PDZD2 PECAM1 PHF21A PHF6 PICALM PIK3AP1 PIK3C2B PIK3CD PIK3R1 PIP4K2A PKD2L2 PKIG PLAU PLAUR PLEK2 PLEKHA2 PLEKHF2 PLPP3 PLXNC1 POU2F1 PPP1R12A PPP2R5C PPP3CA PPP3CC PRAG1 PRDM1 PRDM10 PRDM16 PRDM2 PRKCB PRKCD PRKCE PRRC2C PSMA3 PTBP2 PTEN PTK2B PTP4A2 PTP4A3 PTPN1 PTPN12 PTPRC PTPRJ PUM1 PWP2 QPRT RAB10 RAB9A RAD21 RAD51B RAMP1 RAP1A RASA3 RASGRF1 RASGRP1 RASGRP3 RASSF3 RBBP6 RBM27 RBM47 RBMS1 RBPMS RCC2 RECK REEP3 RELN RENBP RERE REST RFX7 RGL1 RHOBTB2 RHOQ RIN3 RIPOR2 RLIM RMND5B RNF115 RNF144A RNF157 ROCK2 RPF1 RPRD2 RPS20 RPS6KA5 RREB1 RRP1 RUBCNL RUNX1 RUNX2 RUNX3 SCAF4 SCMH1 SCN8A SEC24A SELENON SELL SEMA4B SEMA4D SERBP1 SERINC5 SESN3 SETD3 SF1 SF3A2 SF3B1 SFI1 SGK3 SGMS1 SH3KBP1 SHE SIMC1 SIPA1L2 SLC16A1 SLC16A4 SLC20A2 SLC25A45 SLC25A51 SLC39A13 SLC44A3 SLC44A4 SLC49A4 SLC7A7 SLC9A7 SLF2 SMAD7 SMC4 SMIM14 SMPD3 SMS SNX30 SNX5 SOCS2 SORL1 SOS1 SOST SP1 SP140 SP140L SP2 SP3 SPATA13 SPECC1L SPIN1 SPRED2 SREBF2 SRGAP2 SRGN SRP68 SRRM2 SRSF3 SSBP3 SSH2 SSMEM1 ST3GAL6 ST8SIA4 STAG1 STAG2 STK10 STK26 STOML1 SUPT16H SUSD1 SUV39H1 SUZ12 SYF2 SYK SYNE3 SYNPO TBC1D1 TBC1D14 TBC1D15 TBXAS1 TCF12 TCF20 TEC TFAP4 TFE3 TFRC TG THRAP3 TIFA TLE3 TMCC3 TMEM131 TMEM163 TMEM255A TMSB10 TNFAIP8 TNFRSF13B TNIP1 TNKS TNNI2 TNPO2 TNPO3 TNRC18 TNRC6B TNRC6C TOR1AIP1 TPM3 TPM4 TPR TRIM8 TRIO TSPAN14 TTC28 TTC7B TULP2 UBAC2 UBASH3A UBE2D3 UBE2E1 UBE4B UBL7 UBXN11 UCK2 UHRF2 UMAD1 USP3 UVRAG VGLL4 VPS37B WDFY4 WDR81 WDTC1 WWOX XPNPEP2 XPO4 XRCC6 XYLT1 YLPM1 YWHAZ ZBTB1 ZBTB35 ZBTB7A ZCCHC7 ZDHHC19 ZEB1 ZFHX3 ZFP36L2 ZFPM1 ZFX ZMIZ1 ZNF207 ZNF208 ZNF217 ZNF407 ZNF608 ZNF616 ZNF664 ZNF704 ZNF710 ZNRF1 ZNRF2 ZNRF3
